Source: Rummagene, which extracts columns of genes from supplementary tables. Genes are given as human symbols even where the study used another organism, and not in the table's order.

Genes (1172): AAAS, AAK1, ABCB7, ABCC3, ABCD3, ABCF2, ABI1, ABR, ABRAXAS2, ACAD9, ACAP1, ACAT1, ACBD3, ACIN1, ACOT4, ACOT9, ACSL1, ACTG1, ACTL6A, ACTR10, ACTR1B, ADAM9, ADD1, ADD3, ADGRE5, ADRM1, AFAP1, AFDN, AFG2A, AGK, AGO2, AHCTF1, AHCYL1, AIF1L, AIMP2, ALDH3A2, ALDOC, ALKBH5, AMH, ANAPC1, ANAPC7, ANKFY1, ANKHD1, ANKLE2, ANKRD28, ANKZF1, ANLN, ANP32D, AP1B1, AP1G1, AP2B1, AP2S1, AP3B1, AP3D1, AP3M1, APEX1, APLP2, AQR, ARAP1, ARFGAP2, ARFGAP3, ARHGAP35, ARHGEF1, ARHGEF15, ARHGEF2, ARID1A, ARL6IP5, ASCC2, ASCC3, ASPH, ATAD3A, ATP13A1, ATP2B4, ATP5PD, ATP6V0D1, ATP6V1C1, ATXN2, AUP1, BABAM2, BANF1, BAZ1A, BAZ1B, BAZ2A, BCAR1, BCAR3, BCAT2, BCCIP, BCLAF1, BKGD, BRK1, BTAF1, BUD31, BYSL, BZW1, C3, C6orf132, CALML4, CAMK2G, CARD10, CAVIN1, CBX5, CBX8, CCAR1, CCDC124, CCDC47, CCDC6, CCN1, CD2BP2, CD70, CDC40, CDC42EP1, CDC42EP4, CDC5L, CDC73, CDH1, CDH6, CDK11A, CDK2, CDK5RAP3, CDK9, CDKN2AIP, CEBPB, CEBPZ, CELF1, CENPVL1, CEP55, CERS2, CETN2, CFL2, CGGBP1, CGNL1, CHAF1A, CHD1L, CHD4, CHID1, CHMP4B, CHTOP, CIT, CKAP5, CLASP2, CLIP1, CLIP2, CLMN, CLPB, CLPTM1, CLPX, CLUH, CNOT1, CNOT10, CNOT12, CNOT3, CNOT7, CNOT9, COL12A1, COL18A1, COL1A2, COL4A2, COL5A1, COPG1, COPG2, COPS2, COPS4, COPS8, COX5A, COX7A2L, CPOX, CPSF2, CPSF3, CPSF4, CPSF6, CPSF7, CPT2, CREB1, CRIP2, CRYBG1, CSNK1A1, CSNK2A2, CSRP2, CSTF3, CTBP1, CTCF, CTNNB1, CTNNBL1, CTNND1, CTR9, CTTNBP2NL, CUL1, CUL5, CUTC, CWF19L1, CYP51A1, DAB2IP, DAP3, DARS2, DBNL, DBT, DCAF1, DCAF7, DCAF8, DCAKD, DCDC2, DCP1A, DCTN5, DCUN1D5, DDRGK1, DDX1, DDX20, DDX23, DDX39A, DDX39B, DDX41, DDX42, DDX46, DDX50, DDX54, DDX60, DECR1, DEK, DENND2B, DGKA, DHCR7, DHRS4, DHRS7, DHRS7B, DHRS9, DHX29, DHX30, DHX57, DICER1, DIDO1, DIMT1, DIS3, DLG5, DMXL1, DNAJA3, DNAJB6, DNAJC11, DNAJC13, DNAJC2, DNAJC21, DNAJC9, DNM3, DNMT1, DNTTIP2, DOCK6, DOCK7, DPM1, DR1, DRAP1, DST, DTX3L, DYNC1I2, DYNC1LI2, DYNLL1, EBF3, EBNA1BP2, EDC3, EDC4, EDF1, EED, EEF1A2, EFL1, EHD2, EIF1, EIF1AX, EIF2B2, EIF2B3, EIF2B4, EIF2B5, EIF2D, EIF4B, EIF5B, EMC10, EMC2, EMC3, EMC4, EMC7, EMC8, EMD, EMG1, EML3, EML4, EPB41, EPB41L2, EPS8, EPSTI1, ERC1, ERGIC1, ERI1, ERLIN2, ESYT2, ETFDH, EXOC1, EXOC4, EXOC6, EXOSC4, EXOSC9, F8, FAF2, FAM111B, FAM120A, FAM120C, FAM162A, FAM91A1, FAR1, FARP1, FASTKD4, FBL, FBLIM1, FDFT1, FECH, FERMT2, FH, FILIP1L, FKBP15, FKBP5, FKBP8, FLOT1, FLOT2, FNBP1L, FNDC3A, FNDC3B, FOXK1, FOXK2, FOXP1, FTSJ3, FUBP3, FXR1, FXR2, G3BP2, GALK1, GALNT16, GAPVD1, GATAD2A, GATAD2B, GBF1, GCAT, GEMIN4, GEMIN5, GEMIN8, GGH, GHITM, GIGYF2, GIT1, GLG1, GLYR1, GNA13, GNAI3, GNAS, GNB2, GNB4, GNL1, GNL2, GNPAT, GOLGA6D, GOLGB1, GOLM1, GOSR2, GPC1, GRWD1, GSK3B, GTF2B, GTF2F1, GTF2F2, GTF3C1, GTF3C3, GTF3C4, GTPBP1, GYS1, H1-0, H1-3, H2AX, H2AZ2, HABP4, HACD3, HADHB, HDAC1, HDAC2, HDGFL2, HDGFL3, HEATR1, HERC2, HERC5, HID1, HIP1R, HIVEP2, HKDC1, HLA-C, HLA-DQB1, HLTF, HMGA1, HMGB2, HMGN2, HMGN3, HMSD, HNF1B, HNRNPLL, HNRNPUL1, HOMER3, HP1BP3, HPF1, HS2ST1, HSPA12A, IBTK, IDH3B, IDH3G, IFI35, IFIH1, IFT81, IGF2R, IK, ILK, ILKAP, INF2, INO80C, INPPL1, INTS1, INTS3, INTS7, IQGAP3, IRF2BP2, ISG20L2, ITGA2, ITPR3, ITSN2, IWS1, KANK1, KBTBD4, KDM1A, KDM4B, KHNYN, KIAA1217, KIAA1671, KIF23, KIF2A, KIF2C, KIF4A, KIFC1, KPNA3, KPNA4, KPNA6, KTN1, LAD1, LAMA1, LAMB1, LANCL1, LARP4, LARP4B, LAS1L, LAT2, LBR, LEMD2, LEMD3, LGALS8, LIG1, LIG3, LIMA1, LIMD1, LIMS1, LIPG, LLGL1, LMAN1, LMF2, LMNA, LMNB2, LMO7, LONP2, LPCAT1, LPCAT3, LRCH1, LRPAP1, LRRC40, LRRC47, LRRFIP2, LRWD1, LSM14A, LSM4, LTV1, LUC7L, LUC7L2, LUZP1, LYAR, MACF1, MACROH2A1, MAGEB2, MAGOH, MAGT1, MAK16, MAN1B1, MAN2A1, MAP1A, MAP1S, MAP2K3, MAP7D1, MAPRE1, MAPRE3, MARK2, MAX, MAZ, MBD2, MBD3, MBNL1, MBOAT7, MCAT, MCCC1, MCM2, MCM6, MDC1, MDK, MDN1, ME2, MECP2, MED12, MED30, MEPCE, MFAP1, MICALL1, MICALL2, MICOS13, MICU1, MICU2, MISP, MLST8, MMS19, MMUT, MNDA, MOGS, MORC3, MPC2, MPG, MPRIP, MRE11, MRM3, MRPL10, MRPL11, MRPL12, MRPL46, MRPL54, MRPL9, MRPS22, MRPS23, MRPS25, MRPS26, MRPS27, MRPS34, MRPS5, MRPS7, MRPS9, MRRF, MRTO4, MSH6, MSI2, MTARC2, MTFR1, MTMR9, MTOR, MTREX, MTX1, MUC4, MVB12A, MYADM, MYCBP2, MYEF2, MYG1, MYH9, MYL1, MYLK, MYO1D, MYO1E, MYO5A, MYO5B, MYO7B, NAA10, NAA15, NAA25, NAA35, NAA50, NAB1, NANS, NAP1L1, NAT10, NCAPD2, NCAPD3, NCAPG, NCAPH, NCBP2, NCLN, NDC1, NDUFA10, NDUFA11, NDUFA12, NDUFA8, NDUFAB1, NDUFAF6, NDUFB11, NDUFB4, NDUFB8, NDUFC2, NDUFS5, NDUFS6, NDUFS7, NDUFV1, NDUFV3, NECAP2, NEK7, NELFA, NELFB, NELFE, NEMF, NEXN, NF1, NFATC2, NFIC, NFIL3, NFKB1, NHERF2, NHSL3, NIBAN2, NKRF, NMD3, NMI, NOB1, NOC2L, NOC4L, NOL6, NOMO3, NOP56, NOP58, NPM3, NPNT, NSD2, NSDHL, NSFL1C, NSUN2, NUFIP2, NUMB, NUP107, NUP133, NUP160, NUP205, NUP214, NUP35, NUP43, NUP50, NUP54, NUP85, NUP88, NUP98, NUSAP1, NXF1, ODR4, ORC2, ORC3, ORC5, ORMDL2, OSBP, OSBPL8, OTUD4, OXA1L, P4HA1, PACS1, PACSIN2, PAF1, PAFAH1B1, PAK4, PARD6B, PARP12, PARP14, PARP2, PARP3, PAWR, PAX2, PBRM1, PBXIP1, PCID2, PCM1, PCNP, PDAP1, PDCD10, PDCD11, PDHB, PDHX, PDIA5, PDK3, PDS5A, PDS5B, PDXDC1, PECR, PEG10, PELP1, PES1, PFDN6, PFKFB2, PGAM5, PGM3, PGS1, PHC2, PHF14, PHF6, PHLDB2, PI4KA, PIGR, PIGS, PIGT, PIH1D1, PIP4K2C, PITPNC1, PKP2, PKP3, PKP4, PLAT, PLAUR, PLCB3, PLEKHA4, PLEKHA7, PLEKHG3, PLK1, PLOD3, PNKD, PNKP, PNN, PNO1, POGZ, POLA1, POLB, POLD1, POLDIP2, POLDIP3, POLR1B, POLR1D, POLR1G, POLR2A, POLR2B, POLR2C, POLR2E, POLR2H, POLR3D, POLR3F, POM121, POP1, POU2F1, POU3F3, PPFIBP1, PPID, PPIF, PPIL4, PPL, PPP1CA, PPP1CB, PPP1R10, PPP1R12A, PPP1R18, PPP1R9B, PPP3R1, PPP5C, PPP6R3, PRC1, PREB, PRIM1, PRIM2, PRKAA1, PRKACA, PRKAR2A, PRKCI, PRKRA, PRP4K, PRPF31, PRPF4, PRPF40A, PRPF6, PRPSAP1, PRPSAP2, PRRC2A, PSIP1, PSMB10, PSMB6, PSMC1, PSMC3IP, PSMD14, PSMD8, PSMD9, PTCD3, PTDSS1, PTGES2, PTK2, PTPMT1, PTPN1, PTPN13, PTPN23, PUM1, PUM3, PURB, PUS7, PXDN, PYCR3, PYGB, PYGL, PYM1, QKI, QTRT1, RAB10, RAB11FIP1, RAB11FIP5, RAB34, RAB9A, RACGAP1, RAD21, RAD50, RAE1, RAI14, RALA, RALB, RANBP2, RAVER1, RBBP7, RBFOX2, RBM10, RBM17, RBM22, RBM25, RBM26, RBM47, RBM5, RBM8A, RBPJ, RBPMS, RBX1, RCOR1, RDH11, RECQL, RELA, REP15, RETSAT, RFC1, RFC2, RFC3, RFC4, RFC5, RFX2, RFX5, RHOT1, RIF1, RIOX2, RNASEH2A, RNF40, RNF8, RNPS1, RO60, RPA2, RPA3, RPAP3, RPF2, RPL22L1, RPL26, RPL35, RPP30, RPS27, RRAGC, RRAS, RRP12, RRP9, RRS1, RSU1, RUNX2, S100A5, SACK1H, SAMD9, SAMM50, SAP18, SAR1A, SARAF, SARNP, SART1, SART3, SBDS, SBNO1, SCARF2, SCCPDH, SCD, SCFD1, SCRIB, SCYL1, SDF2, SEC11C, SEC16A, SEC23IP, SEC24A, SEC24B, SEC24D, SEC61A1, SEC63, SEH1L, SELENOF, SENP3, SEPTIN10, SEPTIN6, SEPTIN8, SERPINE1, SETD3, SF3B2, SF3B4, SF3B6, SFXN2, SFXN3, SGPL1, SH3BGRL2, SH3BP1, SHMT2, SHROOM2, SHROOM4, SHTN1, SIN3A, SKIC2, SKIC3, SKIC8, SLC12A4, SLC25A10, SLC25A12, SLC25A20, SLC25A22, SLC25A24, SLC5A3, SLK, SLTM, SMAP1, SMARCA4, SMARCA5, SMARCB1, SMARCC2, SMARCD2, SMARCE1, SMC1A, SMC2, SMC3, SMC4, SMCHD1, SMN1, SMPD2, SMPD4, SMTNL2, SMURF2, SNRNP40, SNRPA, SNRPC, SNRPD1, SNRPG, SNTB2, SNW1, SNX4, SNX5, SNX6, SNX9, SOAT1, SOD3, SON, SP1, SP100, SPATS2L, SPECC1, SPECC1L, SPP1, SPTBN2, SPTLC1, SQLE, SQOR, SQSTM1, SRBD1, SREK1, SRGAP2C, SRP14, SRP19, SRPK1, SRPRA, SRRM1, SRRT, SRSF10, SRSF5, SRSF6, SRSF7, SSBP1, SSRP1, STK24, STK3, STOM, STRN, STT3B, STUB1, SUCLG1, SUN2, SUPT16H, SUPT5H, SUPT6H, SUPV3L1, SURF2, SUZ12, SVIL, SYMPK, SYNE2, SYVN1, TAF15, TAOK1, TAP2, TBL2, TBL3, TCERG1, TCOF1, TDP1, TECR, TERF2, TERF2IP, TEX10, TFIP11, THBS3, THOC2, THOC7, THRAP3, THYN1, TIAL1, TIMM17B, TIMM23B, TIMM44, TJP3, TLN2, TLR7, TM9SF2, TM9SF4, TMA16, TMA7, TMCO1, TMED4, TMED5, TMEM11, TMEM165, TMEM209, TMEM214, TMEM33, TMEM43, TNFAIP2, TNPO3, TNS1, TOMM20, TOP1, TOP2A, TOP2B, TP53BP1, TP53BP2, TPRN, TRAM1, TRANK1, TRAPPC3, TRIM22, TRIM25, TRIM32, TRIM56, TRIO, TRIOBP, TRIP12, TRMT1, TRMT10C, TRMT112, TRMT1L, TRMT2A, TRPS1, TRPV4, TRRAP, TSLIG3B, TSR1, TTF1, TTF2, TUBB3, TUBG1, TUBGCP2, TUBGCP3, TXLNA, TXLNG, TXNDC5, U2SURP, UACA, UBAP2, UBE2I, UBP1, UBR4, UBR5, UBTF, UBXN4, UCHL1, UCK2, UFL1, UFSP2, UHRF1, UHRF2, UMPS, UPF1, UPRT, UQCR10, USP10, USP15, USP16, USP39, USP7, UTP15, UTP23, UTRN, UXS1, VAMP7, VANGL1, VCPIP1, VEZF1, VIL1, VIRMA, VPS16, VPS25, VPS26A, VPS26C, VPS33A, VPS35, VPS36, VPS37A, VPS37B, VRK1, VRK2, VRK3, VWA8, WASF2, WASHC2A, WASHC4, WASHC5, WDR11, WDR12, WDR18, WDR33, WDR36, WDR37, WDR48, WDR6, WDR7, WDR74, WDR76, WDR82, WIZ, WRNIP1, WTAP, XPC, XRCC5, XRCC6, XRN2, YLPM1, YTHDC1, YTHDC2, YTHDF2, YTHDF3, YWHAH, YY1, ZC3H11A, ZC3H18, ZC3HAV1, ZCCHC8, ZFR, ZHX2, ZMPSTE24, ZMYM2, ZMYND8, ZNF148, ZNF207, ZNF22, ZNF326, ZNF598, ZNF687, ZNF768, ZNRD2, ZW10, ZYX
Column: mmc4.xlsx-S3C_BANF1_PPIs-Unnamed_1

Genes (1174): AAAS, AAK1, ABCB7, ABCC3, ABCD3, ABCF2, ABI1, ABR, ABRAXAS2, ACAD9, ACAP1, ACAT1, ACBD3, ACIN1, ACOT4, ACOT9, ACSL1, ACTG1, ACTL6A, ACTR10, ACTR1B, ADAM9, ADD1, ADD3, ADGRE5, ADRM1, AFAP1, AFDN, AFG2A, AGK, AGO2, AHCTF1, AHCYL1, AIF1L, AIMP2, ALDH3A2, ALDOC, ALKBH5, AMH, ANAPC1, ANAPC7, ANKFY1, ANKHD1, ANKLE2, ANKRD28, ANKZF1, ANLN, ANP32D, AP1B1, AP1G1, AP2B1, AP2S1, AP3B1, AP3D1, AP3M1, APEX1, APLP2, AQR, ARAP1, ARFGAP2, ARFGAP3, ARHGAP35, ARHGEF1, ARHGEF15, ARHGEF2, ARID1A, ARL6IP5, ASCC2, ASCC3, ASPH, ATAD3A, ATP13A1, ATP2B4, ATP5PD, ATP6V0D1, ATP6V1C1, ATXN2, AUP1, BABAM2, BANF1, BAZ1A, BAZ1B, BAZ2A, BCAR1, BCAR3, BCAT2, BCCIP, BCLAF1, BKGD, BRK1, BTAF1, BUD31, BYSL, BZW1, C3, C6orf132, CALML4, CAMK2G, CARD10, CAST, CAVIN1, CBX5, CBX8, CCAR1, CCDC124, CCDC47, CCDC6, CCN1, CD2BP2, CD70, CDC40, CDC42EP1, CDC42EP4, CDC5L, CDC73, CDH1, CDH6, CDK11A, CDK2, CDK5RAP3, CDK9, CDKN2AIP, CEBPB, CEBPZ, CELF1, CENPVL1, CEP55, CERS2, CETN2, CFL2, CGGBP1, CGNL1, CHAF1A, CHD1L, CHD4, CHID1, CHMP4B, CHTOP, CIT, CKAP5, CLASP2, CLIP1, CLIP2, CLMN, CLPB, CLPTM1, CLPX, CLUH, CNOT1, CNOT10, CNOT12, CNOT3, CNOT7, CNOT9, COL12A1, COL18A1, COL1A2, COL4A2, COL5A1, COPG1, COPG2, COPS2, COPS4, COPS8, COX5A, COX7A2L, CPOX, CPSF2, CPSF3, CPSF4, CPSF6, CPSF7, CPT2, CREB1, CRIP2, CRYBG1, CSNK1A1, CSNK2A2, CSRP2, CSTF3, CTBP1, CTCF, CTNNB1, CTNNBL1, CTNND1, CTR9, CTTNBP2NL, CUL1, CUL5, CUTC, CWF19L1, CYP51A1, DAB2IP, DAP3, DARS2, DBNL, DBT, DCAF1, DCAF7, DCAF8, DCAKD, DCDC2, DCP1A, DCTN5, DCUN1D5, DDRGK1, DDX1, DDX20, DDX23, DDX39A, DDX39B, DDX41, DDX42, DDX46, DDX50, DDX54, DDX60, DECR1, DEK, DENND2B, DGKA, DHCR7, DHRS4, DHRS7, DHRS7B, DHRS9, DHX29, DHX30, DHX57, DICER1, DIDO1, DIMT1, DIS3, DLG5, DMXL1, DNAJA3, DNAJB6, DNAJC11, DNAJC13, DNAJC2, DNAJC21, DNAJC9, DNM3, DNMT1, DNTTIP2, DOCK6, DOCK7, DPM1, DR1, DRAP1, DST, DTX3L, DYNC1I2, DYNC1LI2, DYNLL1, EBF3, EBNA1BP2, EDC3, EDC4, EDF1, EED, EEF1A2, EFL1, EHD2, EIF1, EIF1AX, EIF2B2, EIF2B3, EIF2B4, EIF2B5, EIF2D, EIF4B, EIF5B, EMC10, EMC2, EMC3, EMC4, EMC7, EMC8, EMD, EMG1, EML3, EML4, EPB41, EPB41L2, EPS8, EPSTI1, ERC1, ERGIC1, ERI1, ERLIN2, ESYT2, ETFDH, EXOC1, EXOC4, EXOC6, EXOSC4, EXOSC9, F8, FAF2, FAM111B, FAM120A, FAM120C, FAM162A, FAM91A1, FAR1, FARP1, FASTKD4, FBL, FBLIM1, FDFT1, FECH, FERMT2, FH, FILIP1L, FKBP15, FKBP5, FKBP8, FLOT1, FLOT2, FNBP1L, FNDC3A, FNDC3B, FOXK1, FOXK2, FOXP1, FTSJ3, FUBP3, FXR1, FXR2, G3BP2, GALK1, GALNT16, GAPVD1, GATAD2A, GATAD2B, GBF1, GCAT, GEMIN4, GEMIN5, GEMIN8, GGH, GHITM, GIGYF2, GIT1, GLG1, GLYR1, GNA13, GNAI3, GNAS, GNB2, GNB4, GNL1, GNL2, GNPAT, GOLGA6D, GOLGB1, GOLM1, GOSR2, GPC1, GRWD1, GSK3B, GTF2B, GTF2F1, GTF2F2, GTF3C1, GTF3C3, GTF3C4, GTPBP1, GYS1, H1-0, H1-3, H2AX, H2AZ2, HABP4, HACD3, HADHB, HDAC1, HDAC2, HDGFL2, HDGFL3, HEATR1, HERC2, HERC5, HID1, HIP1R, HIVEP2, HKDC1, HLA-C, HLA-DQB1, HLTF, HMGA1, HMGB2, HMGN2, HMGN3, HMSD, HNF1B, HNRNPLL, HNRNPUL1, HOMER3, HP1BP3, HPF1, HS2ST1, HSPA12A, IBTK, IDH3B, IDH3G, IFI35, IFIH1, IFT81, IGF2R, IK, ILK, ILKAP, INF2, INO80C, INPPL1, INTS1, INTS3, INTS7, IQGAP3, IRF2BP2, ISG20L2, ITGA2, ITPR3, ITSN2, IWS1, KANK1, KBTBD4, KDM1A, KDM4B, KHNYN, KIAA1217, KIAA1671, KIF23, KIF2A, KIF2C, KIF4A, KIFC1, KPNA3, KPNA4, KPNA6, KTN1, LAD1, LAMA1, LAMB1, LANCL1, LARP4, LARP4B, LAS1L, LAT2, LBR, LEMD2, LEMD3, LGALS8, LIG1, LIG3, LIMA1, LIMD1, LIMS1, LIPG, LLGL1, LMAN1, LMF2, LMNA, LMNB2, LMO7, LONP2, LPCAT1, LPCAT3, LRCH1, LRPAP1, LRRC40, LRRC47, LRRFIP2, LRWD1, LSM14A, LSM4, LTV1, LUC7L, LUC7L2, LUZP1, LYAR, MACF1, MACROH2A1, MAGEB2, MAGOH, MAGT1, MAK16, MAN1B1, MAN2A1, MAP1A, MAP1S, MAP2K3, MAP7D1, MAPRE1, MAPRE3, MARK2, MAX, MAZ, MBD2, MBD3, MBNL1, MBOAT7, MCAT, MCCC1, MCM2, MCM6, MDC1, MDK, MDN1, ME2, MECP2, MED12, MED30, MEPCE, MFAP1, MICALL1, MICALL2, MICOS13, MICU1, MICU2, MISP, MLST8, MMS19, MMUT, MNDA, MOGS, MORC3, MPC2, MPG, MPRIP, MRE11, MRM3, MRPL10, MRPL11, MRPL12, MRPL46, MRPL54, MRPL9, MRPS22, MRPS23, MRPS25, MRPS26, MRPS27, MRPS34, MRPS5, MRPS7, MRPS9, MRRF, MRTO4, MSH6, MSI2, MT-ATP8, MTARC2, MTFR1, MTMR9, MTOR, MTREX, MTX1, MUC4, MVB12A, MYADM, MYCBP2, MYEF2, MYG1, MYH9, MYL1, MYLK, MYO1D, MYO1E, MYO5A, MYO5B, MYO7B, NAA10, NAA15, NAA25, NAA35, NAA50, NAB1, NANS, NAP1L1, NAT10, NCAPD2, NCAPD3, NCAPG, NCAPH, NCBP2, NCLN, NDC1, NDUFA10, NDUFA11, NDUFA12, NDUFA8, NDUFAB1, NDUFAF6, NDUFB11, NDUFB4, NDUFB8, NDUFC2, NDUFS5, NDUFS6, NDUFS7, NDUFV1, NDUFV3, NECAP2, NEK7, NELFA, NELFB, NELFE, NEMF, NEXN, NF1, NFATC2, NFIC, NFIL3, NFKB1, NHERF2, NHSL3, NIBAN2, NKRF, NMD3, NMI, NOB1, NOC2L, NOC4L, NOL6, NOMO3, NOP56, NOP58, NPM3, NPNT, NSD2, NSDHL, NSFL1C, NSUN2, NUFIP2, NUMB, NUP107, NUP133, NUP160, NUP205, NUP214, NUP35, NUP43, NUP50, NUP54, NUP85, NUP88, NUP98, NUSAP1, NXF1, ODR4, ORC2, ORC3, ORC5, ORMDL2, OSBP, OSBPL8, OTUD4, OXA1L, P4HA1, PACS1, PACSIN2, PAF1, PAFAH1B1, PAK4, PARD6B, PARP12, PARP14, PARP2, PARP3, PAWR, PAX2, PBRM1, PBXIP1, PCID2, PCM1, PCNP, PDAP1, PDCD10, PDCD11, PDHB, PDHX, PDIA5, PDK3, PDS5A, PDS5B, PDXDC1, PECR, PEG10, PELP1, PES1, PFDN6, PFKFB2, PGAM5, PGM3, PGS1, PHC2, PHF14, PHF6, PHLDB2, PI4KA, PIGR, PIGS, PIGT, PIH1D1, PIP4K2C, PITPNC1, PKP2, PKP3, PKP4, PLAT, PLAUR, PLCB3, PLEKHA4, PLEKHA7, PLEKHG3, PLK1, PLOD3, PNKD, PNKP, PNN, PNO1, POGZ, POLA1, POLB, POLD1, POLDIP2, POLDIP3, POLR1B, POLR1D, POLR1G, POLR2A, POLR2B, POLR2C, POLR2E, POLR2H, POLR3D, POLR3F, POM121, POP1, POU2F1, POU3F3, PPFIBP1, PPID, PPIF, PPIL4, PPL, PPP1CA, PPP1CB, PPP1R10, PPP1R12A, PPP1R18, PPP1R9B, PPP3R1, PPP5C, PPP6R3, PRC1, PREB, PRIM1, PRIM2, PRKAA1, PRKACA, PRKAR2A, PRKCI, PRKRA, PRP4K, PRPF31, PRPF4, PRPF40A, PRPF6, PRPSAP1, PRPSAP2, PRRC2A, PSIP1, PSMB10, PSMB6, PSMC1, PSMC3IP, PSMD14, PSMD8, PSMD9, PTCD3, PTDSS1, PTGES2, PTK2, PTPMT1, PTPN1, PTPN13, PTPN23, PUM1, PUM3, PURB, PUS7, PXDN, PYCR3, PYGB, PYGL, PYM1, QKI, QTRT1, RAB10, RAB11FIP1, RAB11FIP5, RAB34, RAB9A, RACGAP1, RAD21, RAD50, RAE1, RAI14, RALA, RALB, RANBP2, RAVER1, RBBP7, RBFOX2, RBM10, RBM17, RBM22, RBM25, RBM26, RBM47, RBM5, RBM8A, RBPJ, RBPMS, RBX1, RCOR1, RDH11, RECQL, RELA, REP15, RETSAT, RFC1, RFC2, RFC3, RFC4, RFC5, RFX2, RFX5, RHOT1, RIF1, RIOX2, RNASEH2A, RNF40, RNF8, RNPS1, RO60, RPA2, RPA3, RPAP3, RPF2, RPL22L1, RPL26, RPL35, RPP30, RPS27, RRAGC, RRAS, RRP12, RRP9, RRS1, RSU1, RUNX2, S100A5, SACK1H, SAMD9, SAMM50, SAP18, SAR1A, SARAF, SARNP, SART1, SART3, SBDS, SBNO1, SCARF2, SCCPDH, SCD, SCFD1, SCRIB, SCYL1, SDF2, SEC11C, SEC16A, SEC23IP, SEC24A, SEC24B, SEC24D, SEC61A1, SEC63, SEH1L, SELENOF, SENP3, SEPTIN10, SEPTIN6, SEPTIN8, SERPINE1, SETD3, SF3B2, SF3B4, SF3B6, SFXN2, SFXN3, SGPL1, SH3BGRL2, SH3BP1, SHMT2, SHROOM2, SHROOM4, SHTN1, SIN3A, SKIC2, SKIC3, SKIC8, SLC12A4, SLC25A10, SLC25A12, SLC25A20, SLC25A22, SLC25A24, SLC5A3, SLK, SLTM, SMAP1, SMARCA4, SMARCA5, SMARCB1, SMARCC2, SMARCD2, SMARCE1, SMC1A, SMC2, SMC3, SMC4, SMCHD1, SMN1, SMPD2, SMPD4, SMTNL2, SMURF2, SNRNP40, SNRPA, SNRPC, SNRPD1, SNRPG, SNTB2, SNW1, SNX4, SNX5, SNX6, SNX9, SOAT1, SOD3, SON, SP1, SP100, SPATS2L, SPECC1, SPECC1L, SPP1, SPTBN2, SPTLC1, SQLE, SQOR, SQSTM1, SRBD1, SREK1, SRGAP2C, SRP14, SRP19, SRPK1, SRPRA, SRRM1, SRRT, SRSF10, SRSF5, SRSF6, SRSF7, SSBP1, SSRP1, STK24, STK3, STOM, STRN, STT3B, STUB1, SUCLG1, SUN2, SUPT16H, SUPT5H, SUPT6H, SUPV3L1, SURF2, SUZ12, SVIL, SYMPK, SYNE2, SYVN1, TAF15, TAOK1, TAP2, TBL2, TBL3, TCERG1, TCOF1, TDP1, TECR, TERF2, TERF2IP, TEX10, TFIP11, THBS3, THOC2, THOC7, THRAP3, THYN1, TIAL1, TIMM17B, TIMM23B, TIMM44, TJP3, TLN2, TLR7, TM9SF2, TM9SF4, TMA16, TMA7, TMCO1, TMED4, TMED5, TMEM11, TMEM165, TMEM209, TMEM214, TMEM33, TMEM43, TNFAIP2, TNPO3, TNS1, TOMM20, TOP1, TOP2A, TOP2B, TP53BP1, TP53BP2, TPRN, TRAM1, TRANK1, TRAPPC3, TRIM22, TRIM25, TRIM32, TRIM56, TRIO, TRIOBP, TRIP12, TRMT1, TRMT10C, TRMT112, TRMT1L, TRMT2A, TRPS1, TRPV4, TRRAP, TSLIG3B, TSR1, TTF1, TTF2, TUBB3, TUBG1, TUBGCP2, TUBGCP3, TXLNA, TXLNG, TXNDC5, U2SURP, UACA, UBAP2, UBE2I, UBP1, UBR4, UBR5, UBTF, UBXN4, UCHL1, UCK2, UFL1, UFSP2, UHRF1, UHRF2, UMPS, UPF1, UPRT, UQCR10, USP10, USP15, USP16, USP39, USP7, UTP15, UTP23, UTRN, UXS1, VAMP7, VANGL1, VCPIP1, VEZF1, VIL1, VIRMA, VPS16, VPS25, VPS26A, VPS26C, VPS33A, VPS35, VPS36, VPS37A, VPS37B, VRK1, VRK2, VRK3, VWA8, WASF2, WASHC2A, WASHC4, WASHC5, WDR11, WDR12, WDR18, WDR33, WDR36, WDR37, WDR48, WDR6, WDR7, WDR74, WDR76, WDR82, WIZ, WRNIP1, WTAP, XPC, XRCC5, XRCC6, XRN2, YLPM1, YTHDC1, YTHDC2, YTHDF2, YTHDF3, YWHAH, YY1, ZC3H11A, ZC3H18, ZC3HAV1, ZCCHC8, ZFR, ZHX2, ZMPSTE24, ZMYM2, ZMYND8, ZNF148, ZNF207, ZNF22, ZNF326, ZNF598, ZNF687, ZNF768, ZNRD2, ZW10, ZYX
Column: mmc4.xlsx-S3C_BANF1_PPIs-Unnamed_2

Genes (30): ACTL6A, ALYREF, ANKLE2, ARID1A, BAZ1A, BAZ1B, CDK5RAP3, DDX39B, EMD, H1-3, HMGA1, LEMD3, LMNA, PARP1, PBRM1, POLDIP3, POU2F1, SARNP, SMARCA4, SMARCA5, SMARCB1, SMARCC1, SMARCC2, SMARCE1, SSRP1, SUPT16H, THOC2, THOC7, VRK2, ZC3H11A
Column: mmc4.xlsx-S3D_Protein_Complex-Unnamed_1; mmc4.xlsx-S3D_Protein_Complex-Unnamed_2

Paper: PMC12398270 (part 2 of 2)
